Paper: PMC3368720
Gene lists read by software from the paper's tables and supplementary files (Rummagene). Names were converted to human gene symbols, whatever the organism studied; row order is not kept.

Column: 1471-2091-13-6.nxml--Gene
Caption: the alternative exons of CUGBP2, the present study focused on the skipping of exon **1**  List of partial RRMs from the BLAST searchCELF4CPEB1EIF3BEIF4BHNRPABHNRPLLHTATSF1LEMD3LOC100132919NONORBM10RBM24RBM28RBM34RBMS1RBMS2RBMS3RDM1ROD1RRP7ASRSF1SSBSYNCRIPTARDBPU2AF1U2AF2UHMK1
Genes (26): CPEB1 RBM10 RDM1 U2AF2 SSB SRSF1 HNRNPAB NONO U2AF1 RRP7A RBM28 HNRNPLL RBM24 CELF4 UHMK1 SYNCRIP HTATSF1 LEMD3 EIF4B PTBP3 RBMS3 EIF3B RBM34 RBMS2 TARDBP RBMS1
